Source: Rummagene, which extracts columns of genes from supplementary tables. Genes are given as human symbols even where the study used another organism, and not in the table's order.

Genes (43): AAK1, AURKA, BMP2K, CAMK1D, CAMK1G, CAMKK1, CDC42BPA, CDK2, CDKL1, CHEK2, CLK1, CSNK1G3, CSNK2A1, DYRK1A, DYRK2, EPHA2, GAK, HASPIN, MAP2K7, MAPK1, MAPK14, MAPK3, NEK2, PHKG2, PIM1, PKMYT1, PLK1, PRP4K, RPS6KA1, RPS6KA5, RPS6KA6, SLK, SRPK1, SRPK2, STK10, STK17A, STK3, STK38L, TGFBR2, TRIB2, TTK, VRK1, VRK2
Column: jm1c01115_si_001.xlsx-DSF_data-Unnamed_0
Caption: jm1c01115_si_001.xlsx

Genes (359): AAK1, ABL2, ACVR1, ACVR1B, ACVR2A, ACVR2B, ACVRL1, AKT1, AKT2, AKT3, ALK, ANKK1, AURKA, AURKB, AURKC, AXL, BLK, BMP2K, BMPR1A, BMPR1B, BMPR2, BMX, BRAF, BRSK1, BRSK2, BTK, BUB1, CAMK1, CAMK1D, CAMK1G, CAMK2A, CAMK2B, CAMK2D, CAMK2G, CAMK4, CAMKK1, CAMKK2, CASK, CDC42BPA, CDC42BPB, CDC42BPG, CDK11A, CDK11B, CDK13, CDK14, CDK15, CDK16, CDK17, CDK18, CDK2, CDK3, CDK4, CDK5, CDK7, CDK8, CDK9, CDKL1, CDKL2, CDKL3, CDKL5, CHEK1, CHEK2, CHUK, CILK1, CIT, CLK1, CLK2, CLK3, CLK4, COQ8A, COQ8B, CSF1R, CSK, CSNK1A1, CSNK1A1L, CSNK1D, CSNK1E, CSNK1G1, CSNK1G2, CSNK1G3, CSNK2A1, CSNK2A2, DAPK1, DAPK2, DAPK3, DCLK1, DCLK2, DCLK3, DDR1, DDR2, DMPK, DSTYK, DYRK1A, DYRK1B, DYRK2, EGFR, EIF2AK1, EIF2AK2, EPHA1, EPHA2, EPHA3, EPHA4, EPHA5, EPHA6, EPHA7, EPHA8, EPHB1, EPHB2, EPHB3, EPHB4, EPHB6, ERBB2, ERBB3, ERBB4, ERN1, FER, FES, FGFR1, FGFR2, FGFR3, FGFR4, FGR, FLT1, FLT3, FLT4, FRK, FYN, GAK, GRK1, GRK2, GRK3, GRK4, GRK7, GSK3A, GSK3B, HASPIN, HCK, HIPK1, HIPK2, HIPK3, HIPK4, HUNK, IGF1R, IKBKB, IKBKE, INSR, INSRR, IRAK1, IRAK3, IRAK4, ITK, KDR, KIT, LATS1, LATS2, LCK, LIMK1, LIMK2, LRRK2, LTK, LYN, MAK, MAP2K1, MAP2K2, MAP2K3, MAP2K4, MAP2K5, MAP2K6, MAP2K7, MAP3K1, MAP3K10, MAP3K11, MAP3K13, MAP3K15, MAP3K19, MAP3K2, MAP3K20, MAP3K3, MAP3K4, MAP3K5, MAP3K6, MAP3K9, MAP4K1, MAP4K2, MAP4K3, MAP4K4, MAP4K5, MAPK1, MAPK10, MAPK15, MAPK3, MAPK7, MAPK8, MAPK9, MAPKAPK2, MAPKAPK5, MARK1, MARK2, MARK3, MARK4, MAST1, MATK, MELK, MERTK, MET, MINK1, MKNK1, MKNK2, MST1, MST1R, MTOR, MUSK, MYLK, MYLK2, MYLK4, MYO3A, MYO3B, NEK1, NEK10, NEK11, NEK2, NEK3, NEK4, NEK5, NEK6, NEK7, NEK9, NIM1K, NLK, NTRK1, NTRK2, NTRK3, NUAK1, NUAK2, OSR1, PAK1, PAK2, PAK3, PAK4, PAK5, PAK6, PDGFRA, PDGFRB, PDPK1, PHKG1, PHKG2, PI4KB, PIK3C2B, PIK3C2G, PIK3C3, PIK3CA, PIK3CB, PIK3CD, PIK3CG, PIKFYVE, PIM1, PIM2, PIM3, PIP4K2B, PIP4K2C, PIP5K1A, PIP5K1C, PKMYT1, PKN1, PKN2, PLK1, PLK2, PLK3, PLK4, PRKCD, PRKCE, PRKCH, PRKCI, PRKCQ, PRKD1, PRKD2, PRKD3, PRKG1, PRKG2, PRKX, PTK2, PTK2B, PTK6, RAF1, RET, RIOK1, RIOK2, RIOK3, RIPK1, RIPK2, RIPK4, ROCK1, ROCK2, ROS1, RPS6KB1, SBK1, SGK1, SGK2, SGK3, SIK2, SIK3, SLK, SNRK, SRC, SRMS, SRPK1, SRPK2, SRPK3, STK10, STK11, STK16, STK17A, STK17B, STK24, STK25, STK26, STK3, STK32A, STK32B, STK32C, STK33, STK35, STK36, STK38L, STK39, SYK, TAOK1, TAOK2, TAOK3, TBK1, TEC, TEK, TESK1, TGFBR1, TGFBR2, TIE1, TLK1, TLK2, TNIK, TNK1, TNK2, TNNI3K, TRPM6, TSSK1B, TSSK3, TTK, TXK, TYRO3, ULK1, ULK2, ULK3, VRK2, WEE1, WEE2, WNK1, WNK2, WNK3, WNK4, ZAP70
Column: jm1c01115_si_002.xlsx-11-DiscoverX_Gene_Symbol; jm1c01115_si_002.xlsx-12-DiscoverX_Gene_Symbol; jm1c01115_si_002.xlsx-18-DiscoverX_Gene_Symbol; jm1c01115_si_002.xlsx-22-DiscoverX_Gene_Symbol; jm1c01115_si_002.xlsx-24-DiscoverX_Gene_Symbol; and 9 more
Caption: jm1c01115_si_002.xlsx

Genes (389): AAK1, ABL1, ABL2, ACVR1, ACVR1B, ACVR2A, ACVR2B, ACVRL1, AKT1, AKT2, AKT3, ALK, ANKK1, AURKA, AURKB, AURKC, AXL, BLK, BMP2K, BMPR1A, BMPR1B, BMPR2, BMX, BRAF, BRSK1, BRSK2, BTK, BUB1, CAMK1, CAMK1D, CAMK1G, CAMK2A, CAMK2B, CAMK2D, CAMK2G, CAMK4, CAMKK1, CAMKK2, CASK, CDC42BPA, CDC42BPB, CDC42BPG, CDK11A, CDK11B, CDK13, CDK14, CDK15, CDK16, CDK17, CDK18, CDK19, CDK2, CDK3, CDK4, CDK5, CDK7, CDK8, CDK9, CDKL1, CDKL2, CDKL3, CDKL5, CHEK1, CHEK2, CHUK, CILK1, CIT, CLK1, CLK2, CLK3, CLK4, COQ8A, COQ8B, CSF1R, CSK, CSNK1A1, CSNK1A1L, CSNK1D, CSNK1E, CSNK1G1, CSNK1G2, CSNK1G3, CSNK2A1, CSNK2A2, DAPK1, DAPK2, DAPK3, DCLK1, DCLK2, DCLK3, DDR1, DDR2, DMPK, DSTYK, DYRK1A, DYRK1B, DYRK2, EGFR, EIF2AK1, EIF2AK2, EIF2AK4, EPHA1, EPHA2, EPHA3, EPHA4, EPHA5, EPHA6, EPHA7, EPHA8, EPHB1, EPHB2, EPHB3, EPHB4, EPHB6, ERBB2, ERBB3, ERBB4, ERN1, FER, FES, FGFR1, FGFR2, FGFR3, FGFR4, FGR, FLT1, FLT3, FLT4, FRK, FYN, GAK, GRK1, GRK2, GRK3, GRK4, GRK7, GSK3A, GSK3B, HASPIN, HCK, HIPK1, HIPK2, HIPK3, HIPK4, HUNK, IGF1R, IKBKB, IKBKE, INSR, INSRR, IRAK1, IRAK3, IRAK4, ITK, JAK1, JAK2, JAK3, KDR, KIT, LATS1, LATS2, LCK, LIMK1, LIMK2, LRRK2, LTK, LYN, MAK, MAP2K1, MAP2K2, MAP2K3, MAP2K4, MAP2K5, MAP2K6, MAP2K7, MAP3K1, MAP3K10, MAP3K11, MAP3K12, MAP3K13, MAP3K14, MAP3K15, MAP3K19, MAP3K2, MAP3K20, MAP3K3, MAP3K4, MAP3K5, MAP3K6, MAP3K7, MAP3K9, MAP4K1, MAP4K2, MAP4K3, MAP4K4, MAP4K5, MAPK1, MAPK10, MAPK11, MAPK12, MAPK13, MAPK14, MAPK15, MAPK3, MAPK4, MAPK6, MAPK7, MAPK8, MAPK9, MAPKAPK2, MAPKAPK5, MARK1, MARK2, MARK3, MARK4, MAST1, MATK, MELK, MERTK, MET, MINK1, MKNK1, MKNK2, MST1R, MTOR, MUSK, MYLK, MYLK2, MYLK3, MYLK4, MYO3A, MYO3B, NEK1, NEK10, NEK11, NEK2, NEK3, NEK4, NEK5, NEK6, NEK7, NEK9, NLK, NTRK1, NTRK2, NTRK3, NUAK1, NUAK2, OXSR1, PAK1, PAK2, PAK3, PAK4, PAK5, PAK6, PDGFRA, PDGFRB, PDPK1, PHKG1, PHKG2, PI4KB, PIK3C2B, PIK3C2G, PIK3C3, PIK3CA, PIK3CB, PIK3CD, PIK3CG, PIKFYVE, PIM1, PIM2, PIM3, PIP4K2B, PIP4K2C, PIP5K1A, PIP5K1C, PKMYT1, PKN1, PKN2, PLK1, PLK2, PLK3, PLK4, PNCK, PRKAA1, PRKAA2, PRKACA, PRKACB, PRKCD, PRKCE, PRKCH, PRKCI, PRKCQ, PRKD1, PRKD2, PRKD3, PRKG1, PRKG2, PRKX, PRP4K, PTK2, PTK2B, PTK6, RAF1, RET, RIOK1, RIOK2, RIOK3, RIPK1, RIPK2, RIPK4, ROCK1, ROCK2, ROS1, RPS6KA1, RPS6KA2, RPS6KA3, RPS6KA4, RPS6KA5, RPS6KA6, RPS6KB1, SBK1, SGK1, SGK2, SGK3, SIK1, SIK2, SLK, SNRK, SRC, SRMS, SRPK1, SRPK2, SRPK3, STK10, STK11, STK16, STK17A, STK17B, STK24, STK25, STK26, STK3, STK32A, STK32B, STK32C, STK33, STK35, STK36, STK38, STK38L, STK39, STK4, SYK, TAOK1, TAOK2, TAOK3, TBK1, TEC, TEK, TESK1, TGFBR1, TGFBR2, TIE1, TLK1, TLK2, TNIK, TNK1, TNK2, TNNI3K, TRPM6, TSSK1B, TSSK3, TTK, TXK, TYK2, TYRO3, ULK1, ULK2, ULK3, VRK2, WEE1, WEE2, WNK1, WNK2, WNK3, WNK4, YES1, ZAP70
Column: jm1c01115_si_002.xlsx-11-Entrez_Gene_Symbol; jm1c01115_si_002.xlsx-12-Entrez_Gene_Symbol; jm1c01115_si_002.xlsx-18-Entrez_Gene_Symbol; jm1c01115_si_002.xlsx-22-Entrez_Gene_Symbol; jm1c01115_si_002.xlsx-24-Entrez_Gene_Symbol; and 9 more
Caption: jm1c01115_si_002.xlsx

Genes (10): CLK1, CLK2, CLK4, DYRK1A, DYRK1B, DYRK2, HIPK2, MKNK2, STK39, WNK2
Column: jm1c01115.nxml--kinase
Caption: further investigated by acquiring KD values for kinase off-targets identified in the KINOMEscan analysis (**Table 10**)  Selectivity Profile of Compound 11DYRK1AHaspinDYRK1BCLK4CLK1CLK2DYRK2HIPK2MKNK2CAMK1BJAK3 (JH1domain-catalytic)STK39WNK2

Paper: PMC8482766
